Paper: PMC5729550
Gene lists read by software from the paper's tables and supplementary files (Rummagene). Names were converted to human gene symbols, whatever the organism studied; row order is not kept.

Column: ijos201745a.nxml--Primer
Caption: and osteoprotegerin (OPG) gene expression were used to evaluate the effect of IL-1β incubation (**Table 1**)  Primers used in RT-PCRALPBSPDMP-1GAPDHIL-1βIL1-R1IL1-R2OPGRANKL
Genes (5): DMP1 GAPDH IBSP TNFRSF11B TNFSF11
